Source: Rummagene, which extracts columns of genes from supplementary tables. Genes are given as human symbols even where the study used another organism, and not in the table's order.

Genes (307): ABCA5, ABI1, ACAA2, ACO1, AEBP1, AGPAT4, AHR, AIDA, AKAP12, AKIRIN2, ALDH7A1, AMOTL2, ANKEF1, ANKRD40, ANXA2, ANXA7, APOBEC3G, ARPP21, ASB13, ASH2L, ATAD1, ATIC, ATP5MC3, B3GNT5, BAMBI, BANK1, BBS5, BCAN, BCL2L13, BIRC3, BPGM, BRINP3, BST2, C1orf122, C6orf141, C9orf72, CABCOCO1, CABYR, CALCA, CALCRL, CARD9, CAV2, CBR1, CCDC8, CCND1, CCT5, CD58, CD6, CD83, CDADC1, CDKN2A, CDKN2B, CEP15, CFAP91, CGAS, CLCN3, CLCN4, CLDN19, CMTM5, CNOT11, COL8A1, CORO7, COX15, CPNE8, CSTF2T, CTTNBP2, CYB5R2, CYP27A1, DCTD, DDR2, DEDD2, DENND10, DES, DLK2, DNAJA1, DOK1, DUSP23, ECHDC2, EFS, EIF5A2, EML2, EMP3, EPHX2, ERBB3, ETFB, EVC, EXO5, EYA2, F11R, F3, FAAH, FABP5, FABP7, FAM241B, FBN2, FBXO3, FBXO4, FBXO8, FERMT1, FES, FHIT, FKBP9, FLNC, FOXD1, FRA10AC1, FUCA2, FZD6, G0S2, GAL3ST4, GALT, GCA, GPSM2, GSDME, GSTM3, GSTM5, GSTT1, GTF3C6, H1-0, H1-1, HDHD3, HEBP1, HOXB2, HS3ST3B1, HSPA2, HTATIP2, ID4, IFIT5, IMPDH1, INPP1, IQGAP1, IRX2, IRX5, KCNQ4, KLHL26, KLHL9, L3MBTL4, LANCL2, LGALS3, LITAF, LRRC34, LRRC61, LSAMP, LSM7, LYSMD2, MAGEE2, MAOB, MDK, ME1, MEOX2, MGMT, MKRN3, MLH3, MLLT3, MOSPD1, MOXD1, MRPL18, MRPL41, MRPL53, MT1F, MTAP, MTARC2, MTHFS, MX1, MYD88, NACC2, NCALD, NDUFAF4, NELL2, NMNAT3, NNAT, NONO, NR2F2, NTN3, NUDT16, OAS1, OCIAD2, OSMR, OXT, PABPC5, PANK2, PAOX, PCDHB2, PCDHB5, PDGFRA, PDPN, PDZRN4, PHLDA1, PHYHD1, PLAA, PLAAT1, PLAAT3, PNPLA4, POLE4, POU4F1, PPIF, PPP1R36, PPP1R9A, PRDX1, PSMB6, PTGFRN, PYROXD2, QNG1, RAB34, RAB36, RAB3D, RARRES2, RBKS, RBM7, RBP1, RCBTB2, RFK, RIN1, RIOX2, RNF135, RNF146, RNLS, RPL39L, RPRD1A, RPS6, SERPINB1, SGK3, SH2D4A, SLC13A5, SLC16A14, SLC25A24, SLC27A3, SLC2A13, SLC35G2, SMOC1, SNTG1, SNX14, SNX16, SNX3, SOS1, SOX1, SOX10, SPAG17, SPATA18, SPATA6, SPATA6L, SPATC1L, SPMIP4, SPON1, SPP1, SSH3, ST8SIA5, STAMBPL1, STEAP1, STEAP3, SVIL, SWAP70, SYNDIG1, TAGLN2, TBP, TFCP2, THEM4, TIMM23, TIMP4, TK2, TLCD1, TMBIM1, TMEM79, TNFRSF14, TOM1L1, TOP1MT, TP73, TPBG, TRAM1L1, TRIB2, TRIM14, TRIM4, TRIM59, TRIP4, TRIP6, TSPYL5, TTC12, TUBGCP5, TUFT1, UBA3, UBB, UBXN10, UCHL1, UGGT2, ULK2, UQCR11, VCP, VILL, VIM, VPS37B, VRK2, WWC1, WWTR1, XKR8, XPR1, ZAR1, ZDHHC1, ZDHHC12, ZFAND4, ZFP28, ZFP37, ZFP82, ZNF135, ZNF217, ZNF329, ZNF415, ZNF491, ZNF597
Column: 1471-2164-11-701-S4.XLS-Feuil1-Unnamed_1
Caption: In total, **4**  Additional file 4CpG sites displaying an inverse correlation between promoter methylation and expression levels  Click here for file

Genes (373): ABLIM1, ACKR1, ACOT8, ACR, ACTA1, ACTL6B, ACTRT2, ADAM12, ADAM29, ADAMTSL5, ADGRG6, ADGRG7, ADORA2A, ADPRH, ADRB3, AGT, AGXT, AHSG, AJAP1, ALDH1A2, ALDH1A3, ANK1, ANK3, ANKMY2, ANKRD9, APCDD1, APOD, AQP4, ARHGEF16, ARTN, ASAP1, ASCL2, B3GNT5, BARHL2, BBOX1, BCL2, BMERB1, BMP3, BMP6, BNC1, BNC2, BOLL, BPI, BST2, C1orf54, CABP5, CACNG1, CACNG2, CALCA, CAPZB, CASP14, CAVIN2, CCDC70, CCND1, CCND2, CCR7, CD244, CD302, CD53, CDH18, CDH22, CDH9, CDKN2B, CEACAM3, CEACAM6, CFAP44, CFD, CHCHD6, CHI3L2, CHMP4C, CLEC12A, CLEC1A, CNTN4, CNTNAP2, COG4, COL11A2, CREB3L3, CSF2RB, CST5, CUL7, CYFIP2, CYP1B1, CYP24A1, CYP2A13, CYP2A6, CYP2A7, CYP2B6, CYP2F1, CYP4X1, CYRIA, CYYR1, DCLK1, DEF6, DEFB1, DGKI, DKK2, DRAXIN, DSC3, DSCAML1, DSG4, DUSP5, EFEMP1, EML2, EMX1, ENTPD1, EPB42, EXO5, EYA4, F3, FAM163A, FAM193A, FAM222A, FBN2, FBXO39, FERMT1, FGF10, FGF21, FGFBP1, FKBP10, FLRT1, FNDC3B, FSD1, FSHR, FUT3, GABRA5, GABRA6, GABRD, GALR3, GATA5, GBX2, GCNT3, GCSAM, GFRA4, GHSR, GJB3, GJD2, GPR17, GPR27, GPR6, GPR62, GPR85, GPRC5A, GPX5, GRIP1, GRK1, GRM8, GSC2, GSPT2, GSTA5, GSTM1, HAPLN1, HBZ, HCAR2, HMG20B, HOXA11, HOXA3, HOXA9, HOXB2, HOXB5, HOXC11, HOXC12, HOXD12, HPD, HPS1, HTR2B, IGFBP3, IKZF3, IL11, IL33R, INS, IQGAP1, IRF6, IRGC, ITGB2, ITGBL1, IVL, KCNA4, KCNG1, KCNK1, KCNMB1, KCNQ1, KCNS1, KCTD4, KHDRBS2, KIF12, KLHDC7A, KLHL21, KLHL40, KLK10, KLRG1, KRT75, KRTAP5-9, L3MBTL4, LACRT, LCE1A, LCE2D, LGALS1, LIMD1, LINGO2, LMO2, LPAR5, LRRC4, LRRC8C, LTC4S, LY6K, LY75, LY96, MACROH2A1, MAGEA9, MAP3K14, MAPRE3, MCEMP1, MEGF10, MGMT, MGP, MLNR, MME, MMP11, MRGPRX2, MS4A12, MS4A6E, MS4A7, MSC, MSLN, MYLK, MYOCD, NACC2, NECTIN4, NES, NET1, NFAM1, NFKBIB, NKX6-2, NOS1, NRXN3, NUAK1, NUP98, OAS2, OTOS, P2RX7, PABPC3, PCDHB5, PCK1, PDE4C, PGK2, PHF20, PHLDA2, PITX1, PITX2, PKHD1, PKP2, PLCL1, PNLIPRP2, POMC, PON1, PPARG, PPP1R17, PPP1R9A, PPP3R2, PRDM11, PRICKLE3, PROSER2, PRRT1, PRRX2, PRSS22, PTF1A, PTGDR, PTGER2, PTPRT, PVALB, RAB34, RAB37, RAC2, RALBP1, RASGRF2, RBFOX1, RFPL3, RHBDD1, RHCG, RIPK1, RIPK3, RNASE3, RNF39, RUNDC3B, RUNX3, S100A1, S100A2, SEC14L4, SELENOP, SERPINA1, SERPINA10, SERPINB12, SGCZ, SGPP2, SH2D4A, SH3GL3, SIGLEC9, SIM1, SIX6, SLAMF1, SLC10A6, SLC11A1, SLC16A7, SLC18A3, SLC26A5, SLC2A2, SLC35D2, SLC39A2, SLC46A2, SLC6A2, SLIT2, SLIT3, SLPI, SMCO4, SMPD3, SOCS2, SOX10, SOX8, SPATA12, SPINT1, SPRR1B, SPRR2D, SPRR3, SPRR4, SSTR4, STEAP3, STYK1, SYDE1, SYT3, SYTL1, TAFA4, TAL1, TBR1, TBX3, TEAD4, TFAP2E, TFF2, TFF3, TGFB3, TIMP1, TINCR, TKTL2, TLCD3B, TMEM106A, TMEM200A, TMEM92, TMOD2, TNF, TNFSF9, TNXB, TPSAB1, TRAM1L1, TREM2, TREML1, TREML2, TRIM38, TRIM58, TRIO, TRPV3, TRPV4, TSSK3, TTLL2, TUBA1C, UBE2A, USP16, VAV1, WFIKKN2, WT1, XAF1, ZNF154, ZNF540, ZNF560, ZSCAN1
Column: 1471-2164-11-701-S5.XLS-Feuil1-Unnamed_1
Caption: Cox analyses identified 474 CpG sites (419 genes) significantly associated with OS (Additional file **5**)  Additional file 5CpG sites significantly associated with overall survival - univariate Cox regression analysis  Click here for file

Genes (55): ACOT8, ACTL6B, ADGRG7, AGT, CAVIN2, CCND1, CDKN2B, CHI3L2, COG4, CYP1B1, CYP24A1, CYRIA, DGKI, EXO5, FNDC3B, FSD1, FUT3, GCSAM, GJD2, GPR85, GPX5, GRIP1, GRK1, HBZ, HMG20B, HOXA11, HOXA9, KCNA4, KCNMB1, KHDRBS2, KLK10, LGALS1, LPAR5, LY6K, MAP3K14, MEGF10, MGMT, NET1, NUP98, PHLDA2, PON1, RAC2, RNASE3, SELENOP, SLC26A5, SLC2A2, SOX10, TBX3, TFF2, TNF, TRIM58, TRPV4, WT1, ZNF540, ZSCAN1
Column: 1471-2164-11-701-S6.XLS-Feuil1-Unnamed_1
Caption: sites had a high predictive power (absolute univariate z score greater than 2) and 2**6**  Additional file 6CpG sites significantly associated with overall survival - Log rank analysis  Click here for file

Genes (8): CCND1, DGKI, FNDC3B, FSD1, IKZF3, MGMT, SELENOP, TBX3
Column: 1471-2164-11-701.nxml--Variable
Caption: Univariate Cox analyses identified 474 CpG sites (4**1**)  Survival analysis for 50 GBM patients treated with STUPP protocolAge (≥ 50 yr vs. < 50 yr)Sex (male vs. female)KPS (≥ 80 vs. < 80)TBX3FSD1FNDC3BDGKIFLJ25422SEPP1SOX10 #1CCND1SOX10 #2ZNFN1A3MGMT

Genes (497): ABCG2, ACOT4, ACSL1, ACSM1, ACTG1, ADCY5, ADRA1A, ADRA2C, ADTRP, AGXT, AHR, AIM2, AJAP1, ALDH1A2, ALDH1A3, ALKAL1, ANKMY1, APOBEC3C, AQP10, ARHGAP24, ASCL2, ATP13A4, ATP8A2, B3GNT5, B4GALT6, BANK1, BARHL2, BHMT, BMP8A, BNC1, BST2, BTG4, BTNL9, C1QC, C1orf115, CAMSAP1, CARD11, CASP2, CAVIN3, CBLN2, CCDC68, CCDC69, CCK, CCL1, CCL14, CCL3L1, CCNA1, CCR6, CD163, CD1D, CD200R1, CD36, CD48, CD53, CDCP1, CDH1, CELSR1, CEP15, CEP41, CFAP45, CFH, CHFR, CHI3L2, CLPS, CLXN, CNR2, CNTNAP2, COXFA4L3, CPXCR1, CRCT1, CREG1, CREM, CRIP1, CTHRC1, CTPS1, CXCL1, CXCL6, CXCL8, CYB5R2, CYP3A4, CYP4Z1, CYYR1, DAB2IP, DAW1, DCDC2, DEFA5, DEFB119, DGKE, DIO3, DLX5, DMRT2, DOCK5, DOCK9, DOK2, DPM2, DPYS, DRD2, DRD5, DSC3, DSG1, ECHDC3, EGFL7, EN2, ENG, EPB41L3, EPCAM, EPHX3, EPO, ERG, F2RL3, FAAH, FABP5, FABP7, FCGBP, FCMR, FCN2, FCRL3, FERD3L, FLT3, FLT4, FOXA1, FOXA2, FOXB1, FOXD3, FOXE3, FOXS1, FZD6, GABRA6, GALNT14, GALNT17, GALNTL5, GALR1, GATA4, GATA6, GBP3, GBX2, GCM2, GCNT1, GDA, GFI1, GHDC, GK2, GLS2, GNA14, GNAS, GNG4, GOLM1, GP2, GPC2, GPR25, GPR27, GPR6, GPR78, GPX5, GRAP, GREM1, GRM6, GSTM5, GUCA1A, GZMB, H2AC13, H3C6, H4C11, H4C12, H4C6, H4C9, HAND2, HBQ1, HCN1, HHEX, HIF3A, HMGN3, HOXA11, HOXA13, HOXA2, HOXA9, HOXB1, HOXB2, HOXB3, HOXB4, HOXB6, HOXB8, HOXC11, HOXD10, HOXD11, HOXD12, HOXD13, HOXD3, HOXD4, HOXD8, HOXD9, HSPA2, HTATIP2, HTR1B, HTR1E, HTR2C, HTR5A, HTR7, IFI16, IFI35, IGF2BP1, IGFBP7, IL19, IL21R, IL32, IL36B, IL4R, IL7R, INA, INS, IQSEC1, IRF6, IRF8, IRX2, IRX4, ISL1, ISM2, ITGB7, IVL, JAML, KCNC3, KCNC4, KCNG3, KCNK12, KCNK17, KCNK5, KCNQ1, KCNS2, KCNS3, KHDRBS2, KL, KLF11, KLF14, KLHL1, KLHL34, KLK1, KLK10, KLK11, KLK2, KRT17, KRT72, KRTAP8-1, LAIR2, LCE1B, LCE1C, LCE2C, LCE3E, LCE4A, LCE5A, LEFTY2, LILRA2, LPCAT2, LRRC3, LRRC61, LY6K, LY96, MACROH2A1, MAFB, MAGEB6, MAGEC3, MALL, MAPK15, MARCO, MBP, ME1, MGP, MKNK1, MLNR, MMP14, MRPL41, MS4A3, MS4A7, MSC, MSX2, MTSS1, MYBL2, MYO3A, MYOD1, MYOZ3, NAGPA, NAT8, NEFH, NEFM, NEUROG1, NFAM1, NFE2L3, NHLRC1, NID2, NKX3-1, NMBR, NNMT, NOTCH4, NPR3, NPTX2, NPY, NR2F2, NRDE2, NTN3, NTRK2, OAS1, OAS2, OLFML2A, ONECUT2, OPRM1, OR10A4, OR12D2, OR1G1, OSCAR, PABPC5, PAOX, PAQR4, PAQR9, PATE1, PAX3, PAX9, PCDHB12, PCDHB15, PCDHB2, PCDHGB4, PCDHGB7, PCSK6, PDE4C, PDIA2, PENK, PHOX2B, PIGR, PIP, PITX2, PKDREJ, PKP2, PLCZ1, PLEK2, POU4F1, PPARG, PPP1R3B, PRAC1, PRDM14, PRG2, PRKCB, PRKCH, PRLHR, PROP1, PRPH, PTGDR, PTGER3, PTH2R, RAB37, RALBP1, RASEF, RASGRF1, RASGRF2, RELN, RFX6, RGS10, RHBDD1, RIPPLY3, RNASE2, RNF149, ROR2, RSPH9, RUNDC3B, RUNX3, S100A2, SACK1F, SALL4, SCGN, SCNN1D, SCUBE1, SDSL, SECTM1, SELL, SEMA3F, SEMA5A, SERPINB1, SERPINB12, SERPINB2, SERPINB7, SFRP1, SFTPD, SIGLEC12, SIM1, SIM2, SIRPB2, SIX6, SLA2, SLAMF1, SLC12A5, SLC13A5, SLC15A3, SLC26A3, SLC27A2, SLC27A6, SLC2A14, SLC35F3, SLC5A7, SLC5A8, SLC6A18, SLIT2, SMCP, SMOC1, SND1, SNX9, SOCS1, SOX14, SOX17, SPACA3, SPAG6, SPATA18, SPDYA, SPINT2, SPRR1A, SPRR1B, SPRR3, SRD5A2, SRRT, SST, SSTR1, SSTR4, ST8SIA2, STEAP1, STEAP4, STRADA, SULT1A1, SUMO3, SYK, SYN2, SYNM, SYT10, TAC1, TACR3, TAFA4, TAL1, TBX19, TBX20, TBX5, TCERG1L, TCF12, TDRD5, TES, TEX101, TFAP2B, THEMIS2, THRB, TIMD4, TLCD1, TLR2, TLR4, TLX3, TM4SF4, TMEM106A, TMEM171, TMEM71, TNFRSF10A, TNFRSF10D, TNFSF15, TNFSF8, TNFSF9, TOX2, TP73, TPSG1, TRHDE, TRIM38, TRIM58, TRPA1, TRPM2, TSPAN2, TSPYL5, TTC12, TUBB6, TWIST1, UBXN10, USH1C, VAX1, VAX2, VGLL2, VNN1, VPREB1, VRK2, VSTM1, VSTM2L, WFDC11, WFDC2, WFDC6, WNK2, WNT2, WRAP73, WT1, ZACN, ZFP41, ZFP42, ZMYM2, ZMYND12, ZNF177, ZNF217, ZNF540, ZNF560, ZNF683
Column: 1471-2164-11-701-S3.XLS-Feuil1-Unnamed_1
Caption: We found that 616 of the 4,**3**  Additional file 3CpG sites differentially methylated between GBM and control brain  Click here for file

Paper: PMC3018478
